Paper: PMC11108778
Source: Rummagene, which extracts columns of genes from supplementary tables. Genes are given as human symbols even where the study used another organism, and not in the table's order.

Column: 41591_2024_2944_MOESM1_ESM.pdf-5-Gene
Genes (7): HLA-DPB1, HLA-DQA1, HLA-A, HLA-DPA1, HLA-B, HLA-DQB1, HLA-C
